Gene lists read by software from the paper's tables and supplementary files (Rummagene). Names were converted to human gene symbols, whatever the organism studied; row order is not kept.

Genes (6): CD37, CD4, CD5, CD7, CD70, TNFRSF8
Column: v319.xml-TABLE_1-Target

Paper: PMC10873040
